Paper: PMC13512909
Gene lists read by software from the paper's tables and supplementary files (Rummagene). Names were converted to human gene symbols, whatever the organism studied; row order is not kept.

Column: v1.xml-Table_3-Gene
Genes (5): TP53, PIK3CA, KRAS, PTEN, CTNNB1
